Paper: PMC13771168
Gene lists read by software from the paper's tables and supplementary files (Rummagene). Names were converted to human gene symbols, whatever the organism studied; row order is not kept.

Column: 13659_2026_655_MOESM1_ESM.docx-0-Pages
Genes (19): RPS24, RPS29, RPS19, RPS25, RPS18, RPS21, RPS13, RPS5, RPS15, RPS20, PSMD1, FAU, RPS27, HTR1E, RPS26, RPS17, RPS23, RPS16, RPS28
